Source: Rummagene, which extracts columns of genes from supplementary tables. Genes are given as human symbols even where the study used another organism, and not in the table's order.

Genes (20): ANK2, CD74, EPCAM, FSTL1, GRIA4, GTF2E2, LOXL2, LSAMP, MEGF11, MLLT10, NRP2, SLC24A2, SLC25A33, SMOC1, SMOC2, SPARC, SPOCK2, SPOCK3, TACSTD2, TNFAIP6
Column: biology-14-00209.nxml-Table_1-Gene_1

Paper: PMC11852031
